Gene lists read by software from the paper's tables and supplementary files (Rummagene). Names were converted to human gene symbols, whatever the organism studied; row order is not kept.

Genes (74): ADAMTS3 ADAMTS9 APEX1 BIRC2 CAST CAT CD248 COL4A3 COL4A4 COL6A2 COL6A5 CSNK1E DOCK9 FAS FASLG FEN1 FLG FNDC3B FOXO1 FZD2 GALNT14 GPX1 HGF HKDC1 IL17B IL1A IL1B IL1RN IMMP2L IPO5 KCND3 KIF26B LIG3 LOX LRP6 MAML2 MAP3K19 MMP9 MYOF PAK6 PCSK1 PNPLA2 POLG PPIP5K2 PPP1R12A PPP3CC PROB1 PTK6 RAB3GAP1 RAD51 SKP1 SLC4A11 SMAD3 SOD1 SPARC STK24 STON2 STX2 TF TGFBI TIMP1 TIMP3 TSC1 TUBA3D VANGL1 VSX1 WNT1 WNT10A WNT16 WNT3 WNT5A XRCC1 ZNF676 ZNF765
Column: Data_Sheet_1.xlsx-Table_S1-Table_S1_Reported_candidate_genes_in_keratoconus_at_the_DNA_level
Caption: genes, 14 abnormally distributed proteins, and 107 genes with opposite results in different studies (**Supplementary Table S3**)  The gene lists of reported differential expressed genes between KC and normal cornea at the protein level  Click here for additional data file

Genes (848): A2M AARS1 ABCB11 ABCB6 ABI3BP ACAT2 ACO1 ACP1 ACP2 ACTA2 ACTB ACTN4 ACTR2 ADH1B ADH7 ADIRF ADRM1 ADSS2 AEBP1 AFDN AGR2 AHCY AHSG AIFM1 AIMP1 AIP AK2 AKR1A1 AKR1C1 AKR1C2 ALAD ALB ALDH1A1 ALDH3A1 ALDH9A1 ALDOC AMBP ANP32A ANP32B ANXA1 ANXA2 ANXA4 ANXA5 ANXA8 AP1B1 AP1G1 AP2B1 AP2M1 AP3D1 APCS APEX1 API5 APMAP APOA1 APOA2 APOA4 APOD APOE APP APRT AR ARCN1 ARF3 ARF4 ARFIP1 ARHGEF7 ARL3 ARL6IP5 ARL6IP6 ARL8B ARPC3 ARPC4 ARPC5 ARPP21 ASPH ASS1 ATAD1 ATP2B1 ATP5F1D ATP5ME ATP6V1E1 AZGP1 B2M BAG3 BANF1 BAX BCAP31 BCL2L13 BDNF BGN BKGD BLVRB BRK1 BSG BTF3 BZW1 BZW2 C1QBP C1QC C1S C2 C3 C4A C5 C9 CA1 CALCA CALD1 CALML3 CALR CAP1 CAPG CAPNS1 CAPNS2 CAPZA1 CAPZB CASP3 CASP7 CAT CAVIN1 CBR1 CBR3 CCAR1 CCAR2 CCDC47 CCND1 CCT2 CCT3 CCT4 CCT5 CCT6A CCT8 CD34 CD5L CDC37 CDH1 CDH13 CDV3 CFD CFHR2 CFL1 CHID1 CHMP1A CHMP4B CHP1 CIRBP CKB CLEC11A CLIC1 CLINT1 CLIP2 CLTA CLU CMPK1 CNBP CNDP2 CNN2 CNN3 CNPY2 CNTF COL12A1 COL18A1 COL1A1 COL1A2 COL4A1 COL4A2 COL4A3 COL4A5 COL4A6 COL6A1 COL6A2 COL6A3 COL7A1 COMT COPG1 CORO1B CORO1C COX4I1 COX5B COX6B1 COX7A2 CPPED1 CPQ CRADD CRIP1 CRP CRTAC1 CRYBB1 CRYBB2 CRYGS CS CSRP1 CSTB CTSB CTSG CTSK CTSV CTSZ CUL4B CUTA CYBRD1 CYC1 CYCS DAPL1 DBI DCN DCTN1 DCUN1D1 DCXR DDT DDX17 DDX23 DDX39B DECR1 DEFA3 DEK DFFA DGKA DHRS3 DHRS7B DHX15 DIAPH1 DKC1 DLD DLG1 DNAJB11 DNAJC7 DNAJC8 DNM1L DPP3 DSC2 DSC3 DSG1 DSG3 DSP DSTN DUSP23 DYNLT1 ECH1 EEF1A1 EEF1B2 EFEMP1 EGFR EIF2A EIF3A EIF3G EIF3H EIF3J EIF4A2 EIF4B EIF4E EIF5A ELAVL1 ELOC ELOVL1 EMC2 EMD ENO1 ENO2 ENPP1 ENSA EPHX2 EPRS1 ERH ERICH5 ERLIN1 ERLIN2 ERP29 ESD ESRP1 ETFA ETFB ETFDH ETHE1 EVPL EXOC1 EXOC7 EZR FA2H FABP4 FABP5 FAH FAM3C FAS FASLG FBLN5 FBP1 FDPS FGA FKBP1A FKBP3 FKBP9 FLNA FLNB FLOT1 FLOT2 FMOD FN1 FRZB FTH1 FTL FUBP1 FUCA1 FUS G3BP1 G3BP2 GAA GALE GANAB GAPDH GCN1 GCSH GJA1 GLO1 GLOD4 GLRX GLRX3 GLS GLUL GNS GOSR2 GOT1 GOT2 GPC4 GPC6 GPI GPS1 GPX1 GRHPR GSN GSR GSS GSTM3 GSTP1 GSTZ1 GTF2A1 GYG1 H1-0 H1-10 H2AJ H2BC21 HAAO HACL2 HADH HBB HDGF HDGFL3 HDHD2 HEBP1 HEBP2 HGF HMGA1 HMGB1 HMGN4 HMOX2 HNRNPA3 HNRNPD HNRNPF HNRNPH1 HNRNPU HOMER3 HP HP1BP3 HSPA8 HSPB1 HSPG2 HTRA1 HUWE1 IDH3A IGF1 IGFBP6 IL18 IL1A IL1RN IL6 IPO5 IPO9 ITGA11 ITGA3 ITGA6 ITGB4 JCHAIN JUP KCTD12 KERA KHDRBS1 KHSRP KIF13A KIF21A KIT KLC1 KLF6 KPNA3 KPNB1 KRT1 KRT10 KRT12 KRT13 KRT14 KRT16 KRT2 KRT24 KRT3 KRT5 KRT6A KRT74 KYAT3 LACRT LAMA1 LAMA3 LAMB1 LAMB3 LAMC1 LAMC2 LAMP1 LAMP2 LAMTOR1 LAP3 LBP LCN1 LDHA LDHB LDHC LEMD2 LGALS1 LGALS3 LGALS3BP LGALSL LIPA LMAN1 LMAN2 LMNA LMNB2 LOX LOXL2 LPL LRRC47 LSM4 LSM6 LTF LUM LYPLA1 LYPLA2 LYZ MACROH2A2 MAMDC2 MANF MAP1LC3A MAP2K2 MAPK3 MAPRE1 MBD2 MBLAC2 MDH1 MDH2 MET METAP1 MFAP4 MIF MKI67 MME MMP1 MMP13 MMP14 MMP2 MMP3 MMP8 MMP9 MMS19 MOB1A MPI MPST MRC2 MRPL44 MSI2 MSN MT-CO2 MT-CYB MTX2 NACA NAMPT NCSTN NDEL1 NDUFA2 NDUFA6 NDUFA9 NDUFB11 NDUFB5 NDUFS3 NDUFS6 NEDD8 NES NFKB1 NGF NGFR NIBAN1 NID1 NIT2 NLRP12 NME2 NNT NOL3 NOLC1 NONO NOP56 NPC2 NPEPL1 NPEPPS NQO1 NT5C NTF4 NTRK1 NUBP2 NUCB2 NUCKS1 NUDT5 NUP205 OCIAD1 OGN OLA1 OLFML1 OSTC OSTF1 OTUB1 P4HB PA2G4 PABPC1 PACSIN2 PAFAH1B2 PAK2 PARK7 PARP1 PBDC1 PCBP1 PCBP2 PDCD10 PDCD4 PDCD5 PDIA4 PDIA6 PDLIM1 PDLIM5 PDXK PEA15 PEBP1 PEPD PFDN2 PFDN4 PFDN5 PFKL PFN1 PGAM1 PGD PGK1 PGLS PGR PGRMC1 PHB1 PHB2 PHGDH PIGS PIP PITPNA PKLR PKM PKP1 PLA2G4A PLIN3 PLLP PLPBP PLS3 PLXDC2 PMM2 PMVK POF1B PPA1 PPIA PPIL1 PPIL3 PRDX1 PRDX4 PRDX5 PRDX6 PRELP PREP PRKRA PRPF40A PRPF8 PRR4 PRSS1 PRSS2 PSAP PSAT1 PSMA4 PSMB4 PSMB6 PSMC6 PSMD11 PSME1 PSMF1 PTBP1 PTBP3 PTER PTGDS PTGR1 PTGS2 PTPRF PURA PURB PYCARD RAB10 RAB11B RAB12 RAB1A RAB25 RAB2A RAB5A RAB5B RAB5C RAB6B RAB8B RAC1 RACK1 RALA RANBP1 RANBP2 RAP1B RBBP9 RBM14 RBM3 RBM39 RCN3 RDH11 RECQL REEP5 REEP6 RETREG3 RETSAT RHOA RPA3 RPL11 RPL12 RPL15 RPL22 RPL28 RPL29 RPL31 RPL35 RPL35A RPL36AL RPL8 RPLP0 RPN1 RPRD1B RPS12 RPS13 RPS15 RPS19 RPS21 RPS25 RPS27 RPS27A RPS5 RPS7 RTN4 RTRAF RUVBL1 RUVBL2 S100A10 S100A11 S100A4 S100A6 S100A8 SACK1B SAR1A SCAMP3 SCEL SCIN SCRN1 SDC1 SDC2 SEC11A SEC22B SEC61A1 SEL1L SELENOS SEPTIN11 SEPTIN9 SERPINA1 SERPINA3 SERPINA4 SERPINA5 SERPINB5 SERPINB6 SERPINB9 SERPINC1 SERPINF1 SERPINF2 SETD7 SF3A1 SF3A3 SF3B1 SF3B2 SFN SFRP1 SFRP2 SFRP4 SFRP5 SFXN3 SH3BGRL SH3BGRL3 SH3BP1 SHMT1 SLC2A1 SLK SMAD2 SMAD6 SMAD7 SND1 SNRNP70 SNTB2 SNX1 SNX2 SNX3 SOD1 SOD2 SOD3 SP1 SP3 SPCS2 SPON1 SPR SQOR SRI SRM SRP9 SRRM1 SRSF2 SRSF5 SSBP1 SSRP1 STEAP4 STIM1 STK26 STX7 SUMO4 SUN1 SYNGR2 SYNJ2BP SYTL1 TACSTD2 TAF15 TAGLN2 TAOK1 TARS1 TCEA1 TCERG1 TES TF TFRC TGFB1 TGFB2 TGFBI TGM2 THBS4 THUMPD1 TICAM2 TIMM13 TIMP1 TIMP2 TJP1 TKFC TKT TLN1 TLR2 TLR4 TMBIM1 TMED10 TMEM109 TMEM123 TMEM43 TMPRSS4 TNC TNF TOLLIP TOM1L2 TOMM22 TOMM70 TOR1AIP1 TP53I3 TPD52L2 TPI1 TPM3 TPM4 TPP1 TRIM29 TRIM56 TSN TSTD1 TTR TUBA1C TUBA4A TUBB TUBB2A TUBB4B TUBB6 TWF1 TWF2 TXN TXNDC5 U2AF2 UBE2D2 UBE2L3 UBE2N UBQLN2 UBR4 UCHL3 UNC45A UPF1 UQCRC1 UQCRC2 UQCRH USP5 USP9X VAMP3 VAPA VAPB VBP1 VCP VDAC1 VDAC2 VIM VIP VPS26A VPS26B VPS29 VPS37C VPS4A VSX1 VTI1B VWA5A WARS1 XPO7 XRCC5 YBX3 YWHAB YWHAZ ZNF185
Column: Data_Sheet_1.xlsx-Table_S3-Table_S3_The_gene_lists_of_reported_differential_expressed_genes_between_KC_and_normal_cornea_at_the_protein_level

Paper: PMC8818795
